Gene lists read by software from the paper's tables and supplementary files (Rummagene). Names were converted to human gene symbols, whatever the organism studied; row order is not kept.

Genes (7): KRT5, KRT7, KRT3, KRT1, KRT4, KRT9, KRT10
Column: 8677090.f1.docx-0-Code; 8677090.f1.docx-1-Sample

Paper: PMC11832255
